Paper: PMC3844564
Source: Rummagene, which extracts columns of genes from supplementary tables. Genes are given as human symbols even where the study used another organism, and not in the table's order.

Column: 2047-217X-2-11.nxml--Unnamed_4
Caption: catalog of GWAS studies which is maintained by National Human Genome Research Institute (NHGRI) [4**5**]  GWAS genes in the top 50 high-impact interactionsSymbol 2ADIPOR2NMBRTMEM48DAOAYWHAGSRCTP53GRB2NFATC4IL4RIL7RPRKCADLG3SATB1MAPK1ESR1SHBPOMC
Genes (18): GATA4, GATA3, EGFR, EP300, AR, HLA-DRB3, SRC, ESR1, NUP93, DAO, ABCA1, NMB, IL2RG, GRB2, ADIPOQ, TP53, PRKCA, SMAD3

Column: 2047-217X-2-11.nxml--Unnamed_5
Genes (18): DAOA, MAPK1, NFATC4, SATB1, POMC, ADIPOR2, PRKCA, SHB, NMBR, ESR1, SRC, NDC1, DLG3, TP53, IL7R, IL4R, YWHAG, GRB2
